Paper: PMC9360787
Source: Rummagene, which extracts columns of genes from supplementary tables. Genes are given as human symbols even where the study used another organism, and not in the table's order.

Column: Table_2.xlsx-Sheet1-Table_S2_RNAseq_data_of_331_differentially_expressed_genes_from_liver_tissues_of_MAFLD_patients_and_controls
Caption: performed on liver tissue samples. A total of 331 differentially expressed genes were identified (**Table S2**)  Click here for additional data file
Genes (241): ABHD1, ACKR1, ACKR3, ACKR5, ACP5, ADAMTS17, ADRB2, AIF1L, AKR1B10, AKR1D1, ALPK2, ANKRD55, ANO1, ARHGEF10, ARMCX5, ASPDH, ATRNL1, BCL2L2-PABPN1, BDH2, BIRC5, BTNL9, C11orf96, C19orf73, C3orf85, CA5B, CAT, CCDC74A, CCL2, CCNA2, CCNB2, CD36, CDCA3, CES3, CFAP74, CH25H, CHRNA4, CHST9, CKAP2L, CLEC1B, CMBL, COL4A5, COL5A3, CORO2B, CRHBP, CSRNP3, CYP26A1, CYP2A6, CYP2A7, CYP2B6, CYP2C9, CYP4A11, DAG1, DCDC1, DCST2, DHRS13, DNASE1L3, DOP1B, DRAM1, DYNLT5, EEF1A2, EFCAB13, EHD3, EHHADH, ENO3, ENTPD5, ENTPD8, EPHB1, ERAP2, ESPL1, ESPN, ETNK2, FABP1, FCRL6, FGF2, FJX1, FREM2, FRMD8, G0S2, GADD45B, GADD45G, GCOM1, GDA, GPR153, GRAMD4, GREB1, GSTA1, GSTA2, HECW2, HMGCS2, HOGA1, HSPA1L, IFIT2, IGFBP2, IL18BP, IL1RN, IL20RB, IL33R, IMPG2, IRF4, IRX3, ITGAD, IYD, JPH1, KANK4, KCNAB2, KCNE3, KCNK1, KCNK13, KCNMA1, KDR, KIF14, KIRREL1, KLHL32, LGALS4, LILRB5, LIME1, LRP2, MAB21L3, MAB21L4, MACROH2A2, MAFF, MARCHF3, MDM4, MELK, MLIP, MME, MOGAT2, MRC1, MRO, MT1A, MT1E, MT1G, MT1M, MT1X, MT2A, MYC, NANOS1, NKD2, NPTX2, NR4A2, NTN4, OIT3, OLFM2, P2RY12, PANK1, PAPPA, PCBP3, PCDHAC1, PCLAF, PCLO, PDGFRL, PDK4, PDZK1, PHLDA2, PIEZO2, PITPNM3, PKIB, PKLR, PLA2G7, PLEK2, PLIN2, PPP1R3G, PRH1, PRKAB2, PRRX1, PTGES, PTPRO, PTPRT, PTPRZ1, PTX3, PYROXD2, RAB42, RAB8B, RAG1, RASD1, RC3H1, REEP1, RFX7, RGS16, RHEX, RHOD, S100P, SACK1D, SARM1, SCG5, SCGN, SDS, SERPINE1, SHC4, SIK1, SLC10A1, SLC16A12, SLC16A13, SLC16A7, SLC20A1, SLC30A10, SLC34A2, SLC38A4, SLC51B, SLC7A1, SLC7A8, SOCS1, SPESP1, SPHK1, SPTBN2, STAB2, STX16, SUCNR1, SULT1C2, SULT1E1, SULT2A1, SUSD3, TAGLN2, TAT, THBS1, TMED6, TMEM154, TMEM169, TMOD1, TMSB4Y, TNFRSF12A, TNNI1, TOMM5, TOMM6, TOP2A, TRPC5, TRPV3, TSPAN10, TSPYL2, UGT1A9, UGT2A3, VSIG4, WNT2, WNT5B, ZC3H10, ZC3H11A, ZNF248, ZNF366, ZNF41, ZNF440, ZNF445

Column: Table_2.xlsx-Sheet1-Unnamed_1
Caption: performed on liver tissue samples. A total of 331 differentially expressed genes were identified (**Table S2**)  Click here for additional data file
Genes (244): ABHD1, ACKR1, ACKR3, ACKR5, ACP5, ADAMTS17, ADRB2, AIF1L, AKR1B10, AKR1D1, ALPK2, ANKRD55, ANO1, ARHGEF10, ARMCX5, ASPDH, ATRNL1, BCL2L2-PABPN1, BDH2, BIRC5, BTNL9, C11orf96, C19orf73, C3orf85, CA5B, CAT, CCDC74A, CCL2, CCN4, CCNA2, CCNB2, CD36, CDCA3, CES3, CFAP74, CH25H, CHRNA4, CHST9, CKAP2L, CLEC1B, CMBL, COL4A5, COL5A3, CORO2B, CRHBP, CSRNP3, CYP26A1, CYP2A6, CYP2A7, CYP2B6, CYP2C9, CYP4A11, DAG1, DCDC1, DCST2, DHRS13, DNASE1L3, DOP1B, DRAM1, DYNLT5, EEF1A2, EFCAB13, EHD3, EHHADH, ENO3, ENTPD5, ENTPD8, EPHB1, ERAP2, ESPL1, ESPN, ETNK2, FABP1, FCRL6, FGF2, FJX1, FREM2, FRMD8, G0S2, GADD45B, GADD45G, GCOM1, GDA, GPR153, GRAMD4, GREB1, GSTA1, GSTA2, HECW2, HMGCS2, HOGA1, HSPA1L, IFIT2, IGFBP2, IL18BP, IL1RN, IL20RB, IL33R, IMPG2, IRF4, IRX3, ITGAD, IYD, JPH1, KANK4, KCNAB2, KCNE3, KCNK1, KCNK13, KCNMA1, KDR, KIF14, KIRREL1, KLHL32, LGALS4, LILRB5, LIME1, LRP2, MAB21L3, MAB21L4, MACROH2A2, MAFF, MDM4, MELK, MLIP, MME, MOGAT2, MRC1, MRO, MT1A, MT1E, MT1G, MT1M, MT1X, MT2A, MYC, NANOS1, NKD2, NPBWR1, NPTX2, NR4A2, NTN4, OIT3, OLFM2, P2RY12, PANK1, PAPPA, PCBP3, PCDHAC1, PCLAF, PCLO, PDGFRL, PDK4, PDZK1, PHLDA2, PIEZO2, PITPNM3, PKIB, PKLR, PLA2G7, PLEK2, PLIN2, PPP1R3G, PRH1, PRKAB2, PRRX1, PTGES, PTPRO, PTPRT, PTPRZ1, PTX3, PYROXD2, RAB42, RAB8B, RAG1, RASD1, RC3H1, REEP1, RFX7, RGS16, RHEX, RHOD, S100P, SACK1D, SARM1, SCG5, SCGN, SDS, SERPINE1, SHC4, SIK1, SLC10A1, SLC16A12, SLC16A13, SLC16A7, SLC20A1, SLC30A10, SLC34A2, SLC38A4, SLC51B, SLC7A1, SLC7A8, SOCS1, SOD2, SPESP1, SPHK1, SPTBN2, STAB2, STX16, SUCNR1, SULT1C2, SULT1E1, SULT2A1, SUSD3, TAGLN2, TAT, THBS1, TMED6, TMEM154, TMEM169, TMOD1, TMSB4Y, TNFRSF12A, TNNI1, TOMM5, TOMM6, TOP2A, TRPC5, TRPV3, TSPAN10, TSPYL2, UGT1A3, UGT1A9, UGT2A3, VSIG4, WNT2, WNT5B, ZC3H10, ZC3H11A, ZNF248, ZNF366, ZNF41, ZNF440, ZNF445

Column: Table_5.xlsx-Sheet1-Table_S5_RNAseq_data_of_13_transcription_factors_from_331_differentially_expressed_genes; Table_5.xlsx-Sheet1-Unnamed_1
Caption: A total of 13 transcription factors were screened from the 331 differentially expressed genes (**Table S5**)  Click here for additional data file
Genes (13): CSRNP3, IRF4, IRX3, MAFF, MYC, NR4A2, PRRX1, RFX7, ZNF248, ZNF366, ZNF41, ZNF440, ZNF445
